Paper: PMC6347267
Source: Rummagene, which extracts columns of genes from supplementary tables. Genes are given as human symbols even where the study used another organism, and not in the table's order.

Column: pone.0210863.s010.docx-0-Gene
Caption: cardiac and skeletal muscles of young and old mice (Fig 4, S2 Fig, and **S8 Table**)  Quantitative PCR methods.(DOCX)  Click here for additional data file
Genes (5): NLRP3 IL6 IL18 GAPDH CDKN2A
